Source: Rummagene, which extracts columns of genes from supplementary tables. Genes are given as human symbols even where the study used another organism, and not in the table's order.

Genes (14): ALOX5AP BCAT1 CLU COL10A1 COL11A1 CYP1B1 HSD17B6 ITGBL1 RUNX2 SELE SERPINA1 SFRP4 SULF1 TLR1
Column: v1.xml-Table_1-GeneSymbol

Genes (15): ANXA8 AQP3 CD24 DMKN DSP FLG KRT14 KRT16 KRT17 KRT6A KRT6B PI3 S100A7 SFN SPRR1B
Column: v1.xml-Table_2-Gene_Symbol

Genes (13): CALHM6 CFB CYP1B1 DPT FBLN1 FKBP5 GLCCI1 PDGFRA PI15 PLTP SAP30 SLC39A8 THBS1
Column: v1.xml-Table_3-GeneSymbol

Genes (13): ACER3 ADAMTS14 BRWD1 HBEGF MPEG1 NAPA PAPPA PCDH17 PPIF RBBP6 SASH1 SPEN TPSB2
Column: v1.xml-Table_4-Gene_Symbol

Paper: PMC4994807
